Paper: PMC6258711
Gene lists read by software from the paper's tables and supplementary files (Rummagene). Names were converted to human gene symbols, whatever the organism studied; row order is not kept.

Column: 41598_2018_Article_35780.nxml--Gene
Caption: To investigate genetic expression changes between control and ACF**2**  Expression of CHOP and its downstream genes in control and ACF2-treated cells according to EBSeqDDIT3TRIB3BCL2BCL2L1BAXBCL2L11BBC3BNIP3LBECN1CASP3TNFRSF10BPPP1R15AERO1AATG5ATG7GABARAPL2ATG10ATG12ATG16L1SQSTM1NBR1GABARAP
Genes (22): ATG12, DDIT3, BBC3, BCL2L11, ERO1A, BAX, BCL2L1, TNFRSF10B, GABARAPL2, ATG5, ATG10, CASP3, SQSTM1, BCL2, BECN1, TRIB3, BNIP3L, PPP1R15A, ATG16L1, NBR1, GABARAP, ATG7
